Paper: PMC13670949
Gene lists read by software from the paper's tables and supplementary files (Rummagene). Names were converted to human gene symbols, whatever the organism studied; row order is not kept.

Column: mmc4.xlsx-Sheet1-Unnamed_2
Genes (33): TMBIM6, PERP, HM13, UBE2I, RPA1, AP2B1, ZFP36, NDUFA8, P4HB, SPATA21, LTBP4, SELENOT, CSDE1, STXBP2, FASTKD4, WDR1, LMNA, CEP20, YME1L1, EXOSC7, SERPINB5, TMEM14C, CD63, RELA, POLR1H, EIF4H, POLDIP3, PLAU, KRR1, HLA-B, DDIT4, TOMM22, DDX17

Column: mmc10.xlsx-Sheet1-Unnamed_1
Genes (62): PTTG1IP, CAPN2, NUDT5, CEP20, HMGXB3, PSMD3, TMBIM6, CTSB, SELENOT, PERP, KRR1, RPA1, NT5C3B, MED8, POLR1H, TOMM22, SERPINB5, POLDIP3, YME1L1, EXOSC7, PSME1, TSPO, EEF2, SMAD3, NDUFA8, CAVIN1, HLA-B, LTBP4, DDIT4, CPNE1, SYTL3, FASTKD4, HLA-A, CD320, CD63, ISYNA1, SRSF4, TMED10, WDR1, RELA, HMGA2, HM13, EIF4H, STK39, CSDE1, LMNA, SFN, MRPL9, AP2B1, COX6C, P4HB, PSPH, SPATA21, CALCOCO2, UBE2I, STXBP2, CCDC6, DDX17, ZFP36, TMEM14C, PLAU, CERS2

Column: mmc10.xlsx-Sheet1-Unnamed_2
Genes (67): WDR1, DDX17, AP2B1, ZFP36, HLA-A, TXNDC5, NDUFA8, PSPH, CTSB, SERPINB5, SZRD1, PTTG1IP, ALDH1A3, PLAU, CPNE1, EXOSC7, CD63, PSMD3, CALCOCO2, HM13, KRR1, MED8, CEP20, HLA-B, POLDIP3, CSDE1, TOMM22, SELENOT, TAF10, CAVIN1, YME1L1, TMEM14C, CD320, MRPL9, POLR1H, TMED10, P4HB, RPA1, SYTL3, TMBIM6, RELA, LMNA, ISYNA1, PSME1, SRSF4, TSPO, GLIPR1, DDIT4, UBE2I, SMAD3, FASTKD4, EIF4H, STXBP2, NUDT5, NT5C3B, STK39, LTBP4, CERS2, HMGA2, EEF2, CAPN2, BMP6, CCDC6, PERP, SFN, HMGXB3, COX6C
